Gene lists read by software from the paper's tables and supplementary files (Rummagene). Names were converted to human gene symbols, whatever the organism studied; row order is not kept.

Genes (51): B3GALT1 FUT4 ST6GAL2 B3GALNT1 ST6GALNAC6 B3GNT8 FUT3 POFUT4 GCNT1 ST3GAL4 B4GALT3 B4GALT5 B4GALT6 B3GALT6 FUT7 ST6GALNAC2 B3GNT2 FUT5 ST6GALNAC3 FUT6 GCNT2 ST6GALNAC5 B3GALT5 FUT2 ST3GAL5 FUT9 B3GNT4 ST6GALNAC1 ST3GAL2 FUT1 ST3GAL3 ST6GALNAC4 B4GALT2 POFUT3 GCNT7 B4GALT1 B4GALT7 GCNT4 ST6GAL1 B3GNT9 ST3GAL1 B3GALT2 B3GALT4 ST3GAL6 B3GNT3 FUT8 GCNT3 B3GNT7 B3GNT6 B3GNT5 B4GALT4
Column: 41467_2022_29867_MOESM6_ESM.xlsx-Table_2_S4_-_Candidate_Genes-Unnamed_0; 41467_2022_29867_MOESM6_ESM.xlsx-sandbox-Gene_Symbol; 41467_2022_29867_MOESM6_ESM.xlsx-Candidate_Gene_Validation_ALL-Unnamed_0
Caption: We studied several candidate glycosyltransferases expressed in cohort 1 and **2**  Dataset 2

Genes (16): ST6GALNAC1 ST3GAL6 ST6GAL2 ST6GALNAC3 B4GALT7 B4GALT1 B3GALT4 ST3GAL5 ST3GAL2 ST6GALNAC6 ST3GAL3 ST6GAL1 B4GAT1 B3GALNT1 FUT2 ST6GALNAC5
Column: 41467_2022_29867_MOESM6_ESM.xlsx-Table_2_S4_-_Candidate_Genes-Unnamed_3; 41467_2022_29867_MOESM6_ESM.xlsx-sandbox-Synonym
Caption: We studied several candidate glycosyltransferases expressed in cohort 1 and **2**  Dataset 2

Genes (15): B3GALT4 ST6GAL1 ST6GALNAC1 ST6GALNAC5 B3GALNT1 ST6GAL2 ST3GAL6 B4GALT7 FUT2 ST6GALNAC6 ST3GAL2 ST6GALNAC3 ST3GAL5 ST3GAL3 B4GALT1
Column: 41467_2022_29867_MOESM6_ESM.xlsx-Candidate_Gene_Validation_ALL-Unnamed_2
Caption: We studied several candidate glycosyltransferases expressed in cohort 1 and **2**  Dataset 2

Genes (6): B3GNT2 B4GALT4 FUT2 ST6GALNAC2 POFUT4 ST3GAL1
Column: 41467_2022_Article_29867.nxml--Reaction_support_score_selected_candidate
Caption: I, II, and III for 6 selected glycosyltransferases responsible for the HMO biosynthesis (Table **2**)  TF motif (MEME) and IPA upstream regulator integrated resultsB3GNT2FUT2FUT11ST3GAL1B4GALT4ST6GALNAC2

Paper: PMC9068700
